Paper: PMC9849358
Source: Rummagene, which extracts columns of genes from supplementary tables. Genes are given as human symbols even where the study used another organism, and not in the table's order.

Column: 41598_2023_27906_MOESM1_ESM.docx-0-Sample_ID; 41598_2023_27906_MOESM1_ESM.docx-1-Sample_ID; 41598_2023_27906_MOESM1_ESM.docx-2-Sample_ID
Caption: A total of **1**  Supplementary Information
Genes (7): KRT1, KRT10, KRT3, KRT4, KRT5, KRT7, KRT9
